Gene lists read by software from the paper's tables and supplementary files (Rummagene). Names were converted to human gene symbols, whatever the organism studied; row order is not kept.

Genes (300): ABCC11, ABCC12, ADAMTS17, ADAMTSL3, AGAP6, AIMP2, AKR1C3, AMZ1, ANAPC1, ANKRD62, ANTXRL, ANXA2R, ANXA8, ANXA8L1, ARL17A, ARL17B, ASAH2, ASAH2B, BAZ1B, BCR, BOLA2, BOLA2-SMG1P6, BOLA2B, BRD9, BTBD17, C22orf42, CAB39, CASTOR2, CCDC144A, CCDC74B, CCL3L3, CCL4L2, CCZ1, CCZ1B, CFC1, CFC1B, CHRNA7, CLEC18A, CLEC18C, CLVS1, COL6A5, COMMD1, CORO1A, CROCC, CTAGE15, CTAGE6, CTNNA3, CTRB1, CYP4Z1, DCAF5, DEFB131A, DGCR6, DRD5, DRICH1, EDAR, EIF3C, EIF5AL1, ERO1B, ETV7, EVPLL, EXOSC6, FADS6, FAM153A, FAM246A, FAM246B, FAM246C, FAM25G, FAM90A26, FBXW10, FBXW10B, FOXO3B, GBP1, GGT1, GGT5, GGTLC3, GOLGA6L1, GOLGA6L10, GOLGA6L2, GOLGA6L22, GOLGA6L4, GOLGA6L6, GOLGA6L9, GOLGA8K, GOLGA8N, GOLGA8O, GOLGA8S, GPR142, GTF2IRD2B, HEATR6, HIC2, HNRNPA1L2, HS6ST3, IGLL1, IKZF2, IPO5, JAM3, KANSL1, KHDRBS2, KIF19, L3MBTL4, LGALS14, LGALS9C, LIMS3, LOC102724197, LOC112267897, LONP2, LRRC37A, LRRC37A2, LRRC37B, LRRC74B, MALL, MEI4, MEIG1, MEIKIN, MKRN1, MRPL33, MRPL45, MRPL48, MYLK3, NOMO2, NPIPA8, NPIPB11, NPIPB12, NPIPB13, NPIPB3, NPIPB4, NPIPB5, NPIPB8, NPIPB9, NPY4R, NSF, NSUN5, NSUN6, OCM, OPCML, OR10A7, OR11G2, OR11H2, OR11H4, OR11H6, OR11H7, OR1A1, OR1A2, OR1D2, OR1D4, OR1D5, OR1G1, OR2L13, OR2L2, OR2L3, OR2L5, OR2M2, OR2M5, OR2M7, OR2T12, OR2T33, OR4F15, OR4F3, OR4F6, OR4K1, OR4K13, OR4K14, OR4K15, OR4K17, OR4K2, OR4K3, OR4K5, OR4L1, OR4M1, OR4M2, OR4M2B, OR4N2, OR4N4, OR4N4C, OR4N5, OR4Q2, OR4Q3, OR6C74, ORC6, OTOA, OTOP1, P2RX6, PARG, PDPR, PMS2, POM121, POTEB, POTEB2, POTEB3, POTEF, POTEI, POTEJ, PRKCQ, PRKN, PRODH, PROP1, PRPSAP2, PRSS33, PTPN20, RAB6A, RAB6C, RANBP2, RFPL1, RFPL2, RGPD5, RIGI, RIMBP3, RIMBP3B, RIMBP3C, RNASE2, RNASE3, RPS15A, RSPH10B, RSPH10B2, SEC14L1, SGF29, SHCBP1, SIGLEC11, SIGLEC16, SIMC1, SLC35G3, SLC38A6, SLC7A4, SLX1A, SLX1B, SPDYE10, SPDYE11, SPDYE8, SPDYE9, SPECC1L, SULT1A1, SULT1A2, SULT1A3, SULT1A4, SULT1C3, SUZ12, SVIL, SYN3, SYT15, TARS3, TBC1D26, TBC1D28, TBC1D3, TBC1D3B, TBC1D3C, TBC1D3D, TBC1D3E, TBC1D3F, TBC1D3G, TBC1D3H, TBC1D3I, TBC1D3K, TBC1D3L, TCAF1, TCAF2, TIMM23B, TM2D3, TMEM128, TMEM191B, TMEM191C, TRIM16, TRIM50, TRIM52, TRIM74, TTYH2, TVP23B, TVP23C, TVP23C-CDRT4, TYW1B, UBE2L3, UGGT2, UGT2B7, USP17L10, USP17L11, USP17L12, USP17L13, USP17L15, USP17L17, USP17L18, USP17L19, USP17L20, USP17L21, USP17L22, USP17L24, USP17L25, USP17L26, USP17L27, USP17L28, USP17L29, USP17L30, USP17L5, USP18, VN1R3, VPS35, WASHC2A, ZDHHC11, ZNF141, ZNF267, ZNF286A, ZNF721
Column: supp_gr.276960.122_Supplemental_Tables.xlsx-Supplemental_Table_S9-Unnamed_1
Caption: Supplemental Material

Paper: PMC9712629
